Gene lists read by software from the paper's tables and supplementary files (Rummagene). Names were converted to human gene symbols, whatever the organism studied; row order is not kept.

Genes (8): CYP2C9 CYP3A5 CYP2D6 CYP2C8 CYP2A6 CYP1A2 CYP2C19 CYP2B6
Column: ijms-15-06990.nxml--Gene
Caption: cases the amounts and forms of by-products can be genetically determined (Tables 1 and **2**)  Polymorphisms in Cytochromes P450 Relevant to Drug Metabolism and Their Functional Importance. Reproduced with permission from Daly, A.K. [22]CYP1A2CYP2A6CYP2A6*1X2A and *1X2BCYP2B6CYP2C8CYP2C8*5CYP2C9CYP2C9*6CYP2C19CYP2C19*17CYP2D6CYP2D6*10 and *17CYP2D6*1XN and *2XNCYP3A5

Paper: PMC4013674
